Paper: PMC7919659
Source: Rummagene, which extracts columns of genes from supplementary tables. Genes are given as human symbols even where the study used another organism, and not in the table's order.

Column: cancers-13-00816.nxml--Enzyme
Caption: histone modifying enzymes are involved in tumorigenic behaviour of cancers including gynaecological cancers [13] (**Table 1**)  Histone modifying enzymes relevant to gynaecological cancersEZH2KDM6BEHMT2LSD1EP400KDM5CSMYD2SMYD3DOT1LRNF20-RNF40 complexKDM4AKDM3ASUV39H2KDM4BHDAC1HDAC2HDAC3HDAC7HDAC12BRD4
Genes (18): BRD4, DOT1L, EHMT2, EP400, EZH2, HDAC1, HDAC2, HDAC3, HDAC7, KDM1A, KDM3A, KDM4A, KDM4B, KDM5C, KDM6B, SMYD2, SMYD3, SUV39H2
